Gene lists read by software from the paper's tables and supplementary files (Rummagene). Names were converted to human gene symbols, whatever the organism studied; row order is not kept.

Genes (10): ANPEP, ARAP1, ASRGL1, B3GNT7, CAPN3, CMYA5, NIPBL, PRKDC, SNED1, TP53
Column: 41598_2020_67872_MOESM6_ESM.xlsx-Table_S5-Unnamed_1
Caption: RNA-seq data, which were also confirmed by Sanger sequencing (Fig. 2D and Supplementary Table **S5**)  Supplementary file6 (XLSX 162 kb)

Paper: PMC7331606
